Paper: PMC4460172
Source: Rummagene, which extracts columns of genes from supplementary tables. Genes are given as human symbols even where the study used another organism, and not in the table's order.

Column: jgc-12-03-279.nxml--Gene
Caption: 2, 4-6, 8-10 mRNA expression, P < 0.01; MRC mRNA expression P < 0.05 (**Table 5**)  PRRs related mRNAs expressionMRCMSRTLR1TLR2TLR3TLR4TLR5TLR6TLR7TLR8TLR9TLR10
Genes (12): TLR9, TLR6, TLR2, CD200, TLR4, TLR8, TLR3, TLR7, MTRR, TLR5, TLR10, TLR1
